Gene lists read by software from the paper's tables and supplementary files (Rummagene). Names were converted to human gene symbols, whatever the organism studied; row order is not kept.

Genes (17): ADAMTS4, ANGPTL4, ANKRD2, CD14, FGA, FGB, FGG, GATM, GBP2, GBP3, HLF, IRGM, NEK6, PSMB10, PSMB8, PSMB9, SAMHD1
Column: 12882_2025_4069_MOESM1_ESM.pdf-0-Gene

Paper: PMC11954279
